Paper: PMC10728109
Gene lists read by software from the paper's tables and supplementary files (Rummagene). Names were converted to human gene symbols, whatever the organism studied; row order is not kept.

Column: 41598_2023_50156_MOESM1_ESM.docx-0-Gene_1_Numerator
Caption: a network level, which can facilitate a better understanding of HCC pathogenic mechanisms. Figure **S1**  Supplementary Information
Genes (6): ACOT6, CYP2C8, CYP4A11, INSIG1, PLA2G4F, PTGES
